Paper: PMC12187461
Source: Rummagene, which extracts columns of genes from supplementary tables. Genes are given as human symbols even where the study used another organism, and not in the table's order.

Column: noaf008_suppl_supplementary_table_s1.xlsx-Sheet1-Supplementary_Table_S1_-_Normalized_nCounter_Data
Genes (763): EME1, UQCR11, LCK, OTC, SLC6A19, TKT, KMT2A, ZNF136, JAK2, CTSL, PTPN5, SLC2A6, LDHC, MTF1, HERC1, GTSE1, AKT1, AKT3, HPRT1, CXCR6, KPNA2, SOS2, IDH2, TF, CCL5, MYCN, MKI67, PIK3C2A, SMAD3, IDNK, CD180, BTK, TXNRD1, SEC13, KDM3B, ASPA, PFKL, STK3, ARID1B, COX4I1, CTLA4, ACOT12, PIK3R2, DEPTOR, NCR1, LAG3, FANCI, RRM2, NFE2L2, BRCA1, CD3E, ASS1, AMPD1, PDGFRB, LDHB, ADK, CREB3L3, MAPDA, NDUFA12, PRKAA1, NFKB1, NOX3, MAP3K12, CDC20, SLC16A11, CYP4A11, SREBF2, PGM2, SERINC2, CTSS, TYMP, SLC2A5, PKLR, RRAGC, AKT1S1, IL6, GCK, COG7, NAGLU, CARD11, PTGS1, WNT1, GLS, S100A1, MLST8, SOX2, ATP5ME, NPR1, NADK, NCOA2, ARF5, RUNX2, RANBP2, TP63, FOLH1, YWHAZ, IRF4, SLC16A13, BHMT2, PDHA1, LAMC1, NPR2, CA9, BRCC3, KEAP1, NDUFB2, AP2S1, MYBL1, PRKCG, HAAO, ACAT2, LEPR, NCAPH, ZNF610, STAT6, PGK1, GPX1, FABP5, SRM, HLA-C, UBB, WNT2, NCOR1, RIMKLA, GPT, CACNA1E, SERINC3, FGF1, PTGER4, BCL2, TPR, SDHB, ARID2, CYP1B1, ITCH, CD163, HDC, NGFR, SHMT1, TBP, GLUD1, GZMB, NDUFB7, EZH2, BHMT, SPIB, FTCD, ZNF91, NFKB2, STAM2, SERINC5, TTPA, GPI, SCD, KYAT3, UPP2, PRKAA2, NDUFA7, PCLAF, BLK, PEBP1, ATP5F1D, SERINC1, CSF3R, ATP6V1F, CAD, RUNX1, PRF1, FBP1, ACADL, NKG7, FAH, SIGLEC5, SLC16A2, AMPD3, DUOX1, MS4A4A, TCL1A, TNFRSF17, TLR2, TH, FDXR, WASHC4, ZNF675, HSF1, CD8B, ATF7, SMAD4, GRAP2, NDUFA13, FOXP3, ASL, SQSTM1, RPTOR, GABARAP, PSMC1, AOX1, HLA-DRB1, VPS28, ECHS1, DMGDH, SOD3, PSAT1, TXN, MAPK8IP1, KANSL1, D2HGDH, CD14, PRIM1, CCL13, ALOX12, GDA, ALDH2, NDUFB8, BRIP1, ERCC6, IDO1, NQO1, ACACA, IL4I1, CD3G, UPP1, NDUFB10, PSMB1, ATG101, SNF8, GAPDHS, SRR, FLT3, BRAF, GLYAT, SLC7A11, HLA-E, NDUFB1, GZMH, CD4, PRKAG1, NDUFA11, MS4A2, GART, PCK1, FOXM1, GCLC, CD28, MAPKAP1, PSMD13, SOD2, SLC2A1, NAALAD2, KMO, FASLG, PNOC, ASMT, PSMA3, RPL23, NDUFA6, NADK2, NR2F1, OAT, TIMELESS, CYP1A2, HRAS, AFMID, ITGAM, ZNF43, TET2, EDC3, MYBL2, CACNG7, RIMKLB, CTSW, NFAT5, EFNA4, PPAT, CTSZ, IDO2, ALDOA, NOD2, CHMP6, NEDD8, PSMB3, MCAT, CACNG3, OAZ1, TPX2, IDH3G, PDK1, ZAP70, AGK, HSF2, NME2, TNFRSF4, TRAF6, IL2RA, PHGDH, FOLR1, MYCL, COL6A3, A2M, TDO2, CTSA, ZNF100, NME1, PRIM2, PIK3CD, PDCD1, PRKAG2, MAPT, HIF1A, HLA-A, GNS, ATOX1, RPS6KB1, H6PD, COX6B1, ATG2B, GUSB, HSPA4, MAP2K1, FANCD2, TLK2, LY96, FAHD1, TTR, GNG12, FOLR3, STAT1, ZNF708, SH2D1A, SHMT2, IDH3A, FPR1, AMPD2, SLC7A5, TBC1D10B, NRF1, FDX1, COL6A1, ATXN7, SLC2A14, PNP, HLA-DQA1, CHMP2A, NDUFA2, APOM, USP39, TXN2, GRIN1, TBK1, FCRL2, PFKM, ADH7, CA12, HK1, HK2, PGAM2, APOC2, PLA2G15, IRF1, ARPC4, RPLP0, PSME2, IFNG, TECR, ACACB, SLC16A8, CLOCK, PPARG, HMOX1, ABL1, DGLUCY, LDHA, LAMTOR5, CYP1A1, ACSF3, KLRD1, NUP62, ENO1, ITGB5, KIF2C, PIK3R3, MSH2, COX7C, ALOX15, PRDX5, RB1CC1, NEU1, ADH1C, TFAM, EOMES, FCAR, SREBF1, SDS, TRAT1, COX14, TK2, PDGFB, KLRB1, IL7, WRN, GLUL, TPH1, KAT6A, CD19, ABCF1, PUDP, ICOS, TALDO1, EGFR, ERN1, ME2, CD68, TNF, ADA, PYCR2, CACNB4, NRAS, APOB, IL21R, APRT, STK11, SLC27A1, ZNF254, RPS6KA1, SLC7A9, CPA3, HSPA2, SAP130, PYCR1, PEMT, GLRX, XRCC2, ACMSD, PRKAB1, MGST3, MAP1LC3B, CEACAM3, MYB, ACY1, COX6A1, ASPNAT, TFRC, ITGB1, RPIA, PTEN, MPO, NOX4, TLR10, TK1, NDUFS8, CPT1A, PRKAB2, GLYCTK, NOX1, ODC1, CCNA2, CD209, SLC2A3, KLRK1, FH, HEXA, MAT1A, SOD1, EXO1, PSMA7, KYNU, CMKLR1, GNLY, NDC1, NSD1, FANCA, ITGA1, PAH, THBS1, SLC6A18, KMT2E, DTL, GATM, NDUFB11, AR, AANAT, ASNS, ADORA2A, UCKL1, PKM, GLS2, LAMTOR4, PIK3R1, NPM1, DDC, CACNG2, RICTOR, ALDOB, SDSL, TELO2, RGN, ADH6, CCL19, RBP4, PPARGC1A, CENPA, ADH1A, G6PC1, EPC1, GMPR2, CXCL9, COX5A, LTB, MSRB2, NDUFA1, CD276, PYCR3, FNIP2, IL4, CD247, THBS2, ALOX5, WDR45, RRM1, AGXT2, CDCA8, CTCF, SLC25A1, ZNF93, CD3D, IMPDH1, GOT2, NRDE2, STK11IP, PSPH, AKT2, COX5B, GAPDH, PPM1A, SLC16A6, DHX16, LAMTOR2, MAP2K3, PLCG1, PRPS1, KYAT1, MTOR, VHL, APOC3, HSPE1, GSK3B, TRAF1, CAT, CD27, NDUFA3, UCK2, BRCA2, TYMS, AADAT, DGUOK, PRR5, UQCRQ, AOC1, GZMA, CBL, LAMA4, MYD88, SLC3A1, PRODH2, AKR1C4, CLSPN, NT5E, HPD, PRKN, TBX21, CCNA1, UQCR10, HACD2, NUP205, MPC1, ITGB2, PTPRC, CD84, HJURP, HIF3A, UMPS, HEXB, PGD, CCNB2, EHHADH, ASPG, MLYCD, OGDH, CS, MRPS5, S100A12, APOE, SDHC, CD36, LY86, CDA, ZNF682, PTGS2, PDK3, PTGES, DNAJC14, IL10, MAP2K2, ACAT1, STAT5A, SOS1, CD244, ADH4, RAD51, TIGAR, GPS1, PDCD1LG2, MS4A1, SLC2A8, ATF7IP, PFKFB1, GBA1, SDHA, MYC, UBE2C, GADL1, FCF1, ENO3, CAB39, KRT1, CACNA1A, LAMB1, CYP4A22, FASN, COL4A1, INSR, NDUFB4, GMPS, CBR4, APOA1, KIR3DL3, TLR4, CD40LG, COX7B, LTC4S, KMT2D, ASH1L, POLR2A, CCND1, ITGA11, APOA2, AK3, PIK3R4, PTK2, SELENOK, ATF4, IMPDH2, CD6, PTK6, GCDH, SEM1, CDK9, RAD51AP1, NOS2, DCK, HADH, LAT, ZNF85, PRDX1, ACAA2, BUB1B, EEA1, SLC16A1, COXFA4, ARG1, REST, CD63, NOS1, L2HGDH, SLC16A7, SLC6A12, BAD, POLE, OGDHL, UBE2T, SLC3A2, IDH3B, GAPVD1, CTPS1, HNF4A, SLC1A5, TIGIT, CYP8B1, SLC16A3, CD8A, PDK4, XDH, VEGFA, DERA, HSD17B8, BIRC3, USP8, CD274, PLK1, GAD1, MAT2A, RBKS, NFS1, RPS6KB2, AMDHD1, BCL2A1, FLT1, CYBB, ACAP2, COX8A, PSMB10, LTA, GMPR, ZNF253, AGXT, NDUFS7, RELA, MAPK8, UCK1, IDH1, COPS6, MPC2, LTA4H, MRAS, GOT1, RBBP5, GYS2, DAO, CPS1, CCL4, AOC3, CDCA5, KRAS, APOA4, PDK2, IL2, BCL2L1, TP53, DUOX2, HK3, STAT3, HSD11B1, PCK2, MAPK1, NOS3, SMAD2, TBXAS1, PDP1, CTSD, ADH1B, ACOX1, GPX4, FNIP1, ITK, ASCL1, PIK3CA, INMT, G6PD, BUB1, PIK3CB, ARID1A, TLR7, PDPK1
